Paper: PMC3553098
Source: Rummagene, which extracts columns of genes from supplementary tables. Genes are given as human symbols even where the study used another organism, and not in the table's order.

Column: pone.0050888.s012.xlsx-Smoking_associated_genes-Symbol
Caption: to smoking behavior and none of them were in modules selected for causal effects (**Table S8**)  Genes with reported association to smoking in GWAS.(XLSX)  Click here for additional data file
Genes (144): LMO4 CAAP1 SOX5 ST6GALNAC3 NPAS3 RBM19 SEMA5A NEK11 SGCZ P3H2 PAX9 SNX10 TMTC2 CACNB2 GRIK1 ST3GAL1 MATN1 TRIO PRKN TMEM114 TEK PARD3 MAOB ZNF93 NELL1 PPP2R2B SALL4 MTUS1 RARB THSD4 AKAP13 ERG CHN2 MYO18B PCDH15 TRPC5 DAPK1 ITPR2 DPP6 PPP1R3C INTU NRXN3 MOB3B GALNTL6 LYZL1 UNC13C ALDH3A2 NPHS2 DBH MAOA BBX CACNA2D3 ADGRF5 FAM163B ASTN1 DAB1 PKP1 GRIN2A CERKL LUZP2 CAMKK1 TACC2 FDX1 WDFY4 DSCAM PTPRT CHRNA3 PTPRD CSMD1 MAGI1 FGF12 SLC47A2 SMIM19 KCNN3 ITGA11 ACTN1 CCBE1 ARRDC3 SERPINA1 CABLES1 GLIS3 CREB5 FAT4 SORCS1 ZNF423 ERC2 LAMA1 PTPRU BNC2 PBK SNAP25 SETD7 USH2A CYP2B6 BIK SLC10A2 EGLN2 REN GRIK2 SUPT3H OLFM3 CFAP299 PEBP4 CLSTN2 HS2ST1 TNIK RAB33B DIPK2A NECAB2 CD109 ADCY2 BCL2L13 PRKG1 SLC1A2 BDNF SERPINA2 KCNK2 KCNIP4 TDRD5 CYP2A6 LARGE1 TMEM108 TRA2B KAZN TUSC1 CYP2A7 PDE1C ARHGEF38 ATP9A CCER1 PPP3R2 CHRNB3 DSCAML1 RBFOX1 NRG3 CTNNA2 E2F7 PTPRN2 NAV3 CCDC73 BTBD16 ATP8A1 CDH13 ADAM12

Column: pone.0050888.s007.doc-0-Table_S3_Top_20_genes_explaining_covariation_between_smoking_and_plaques_1
Caption: and PPARG were the second and third genes contributing the most to this reduction (**Table S3**)  Top 20 genes explaining covariation between smoking and plaques.(DOC)  Click here for additional data file
Genes (19): TJP2 CXCL16 APCDD1 BATF3 COL8A2 CRACDL GFRA2 NIBAN1 ARHGAP24 TBC1D8 MMP25 FUCA1 CYP1B1 SASH1 CD36 ADAMDEC1 RGL1 PPARG PTGDS

Column: pone.0050888.s008.xlsx-Pattern4-Symbol
Caption: as done previously [21]. This resulted in 29 modules of 9 to 125 genes (**Table S4**)  Summary tables and figures for 29 ICA expression patterns that passed quality control.(XLSX)  Click here for additional data file
Genes (114): H3-3A RAP1B H2AC7 CLTC FAM76A HNRNPA3 RAB2A VWA8 FCGR3A CAPZA1 SLK APH1A ILK LGALS3 HMGB2 IBTK ISCA1 TOGARAM1 TRMT6 ST13 FAM162A DCPH1 ECHDC1 PAPSS1 TICAM2 DEK CENPW HSPA4 PIK3AP1 TMEM167A SMAD7 CYP51A1 ELOVL5 ACSL1 BMP2K SEMA3C RPS11 ASPH EIF5B FNIP2 NEDD9 WASHC4 GET1 PLEKHF2 MBNL2 SLC71A1 ID2 RAB4A NAP1L1 G3BP1 SNX10 REL SLC25A16 TSC22D1 TRPM2 HCCS EPS8 ZFP36L1 SMARCA2 CD48 SAMSN1 KLF4 C1GALT1 ATP1B3 DBI S100A12 BNIP3L CDC50A MBNL3 HS2ST1 NLK SPAST SEPTIN11 RAMAC COMMD8 EMB GNG10 BZW1 ATXN1 PBRM1 C6orf120 PPP2R3C RPS27 ZFYVE16 GRHL1 CAST YY1 SRPK2 CALHM6 ELOVL7 GBP3 FTH1 TFAP2A PNPLA8 RTN4 HEBP2 DMXL1 DISC1 CSNK1A1L DAPP1 RRM2B ATP11B SORD ATP2B1 CPPED1 FBXO30 HPS1 TUBA4A SH3GL1 PTMA PCGF6 F11R ABHD17B TUBA3D

Column: pone.0050888.s008.xlsx-Pattern11-Symbol
Genes (134): NFKBIZ ATF3 LTB SLC2A6 PTPRC GSTA4 SYTL1 SVIL UBASH3B ACY3 FGFRL1 LKAAEAR1 INSIG1 E2F2 RHOB RET NFATC1 RGL4 SCRN1 PDE8B CDC42EP4 CALML4 SETBP1 PWWP2B HCAR2 TRMT61A SLC5A10 PTGDR2 PRR5L CHD5 TMC6 UNC119 TCF7L2 RASAL3 DEDD2 RMC1 CEACAM1 MN1 RRAS CYTIP SLC25A25 CYP4F22 PTPN13 GPR137B CHST7 HES1 IGFBP6 PPP1R17 SIDT2 PTGES PAG1 LTA CD79B MXD3 CABP4 FCGR3A VMO1 TAGLN PLAGL2 CASP5 SCGB3A1 CYFIP2 LFNG MS4A7 HEG1 PPM1N ITLN1 EPS8 TNF IER5 CHST2 CEBPB SPRED1 PRR5 NSMF TBC1D10C IDNK TBC1D16 FBLN1 CTSL SH2D3C PLPPR4 VSIG4 MAPKAPK3 ABI3 FAM167A FAM110A RBBP8 TNFRSF25 SYT17 RARA TNFRSF8 FMNL2 TIAM2 CCNE1 RAP1GAP2 NEURL1 SFMBT2 SAT1 SLC44A2 MTSS1 BATF3 RHOC MIDN IQCK CDH23 TAMALIN CLCF1 IL21R CDKN1C GPR20 KNDC1 RFTN1 MAFB DUSP5 ICAM4 HMOX1 PTP4A3 HES4 ADA PIEZO1 CDC42EP2 SH2B2 PHF19 MARCKSL1 HCAR3 RASSF5 LYPD2 SLC2A9 GALE S100A3 KIF21B HEY1 CKB

Column: pone.0050888.s008.xlsx-Pattern12-Symbol
Genes (100): EXOC6 PPP1CB SIAH2 TBK1 RUNX2 SH3KBP1 JARID2 ALCAM MYB MS4A14 SUMO3 CFAP68 OSBPL9 XPOT YWHAZ CAPN2 AGTPBP1 SLC15A2 KYNU AKIRIN2 CD86 TERF2IP BCL2 ATL2 CCR1 TMEM64 UCHL3 AGO4 BBS2 ST3GAL6 MTPN HEMGN HMGCS1 PDK3 BCL6 PTEN PRPS2 PSMA4 DNAJA1 DRAM1 NOTCH2 RAB22A NAP1L1 UBASH3B DDX10 ACADM WDR12 GOLGA7 HMGN2 C2orf76 LPP MACF1 SRBD1 ABHD3 LIPT1 TIMM23 SRSF1 TSHZ1 ACOX1 SQLE RMDN3 HLTF IFTAP DCLRE1A CDC50A ZDHHC6 ERBIN WNK1 ANP32B VPS54 HNMT ABRAXAS2 CMTM6 FUCA1 CNOT6L SMC2 EI24 GASK1B SPA17 CLK1 RALA DUT NAB1 KANSL3 ZNF7 SLC9A6 COPS4 RPL15 ATG3 SMS MRPL33 JCHAIN RNF217 BTN3A3 TMEM123 HSP90AA1 RABGEF1 PLPP6 RMC1 LPAR6

Column: pone.0050888.s008.xlsx-Pattern14-Symbol
Genes (59): PLEKHB2 USP42 PIP5K1B RINL HACD3 BBX TERF1 NFATC2IP PTPRC SLA CNST CAMK1D PTPRE PITPNM2 MICAL2 PPTC7 TYW1B GRB2 SEPTIN6 ZNF573 CUX1 SRFBP1 S100Z ZNF275 SYK FAM107B TAF15 PCSK5 CNNM3 CRBN TMPO IRAG1 TUT7 PTPN1 RBMS1 DDX27 CASP8 NIBAN1 TES RFLNB RNF115 USP33 FBXO9 MEF2C RNF13 POGLUT1 C5orf24 RC3H2 PLAGL1 FAM13A FNDC3A ANXA11 UBE2Z TCF7L2 RXYLT1 MECP2 USP13 SNTB2 CHRFAM7A

Column: pone.0050888.s008.xlsx-Pattern15-Symbol
Genes (13): HLA-E TNIP1 DIS3L2 SIK3 RHOB VIM CYTIP BUB3 ATP1B3 SNRNP200 RBBP7 RPS19 CZIB

Column: pone.0050888.s008.xlsx-Pattern17-Symbol
Genes (28): ST6GAL1 MAPKAPK3 IP6K1 ULK1 JARID2 OAF GPR63 SF3A3 RASSF4 NOTCH1 HCFC1R1 DRAP1 EMILIN2 KDELR1 MAP3K20 STK40 THEM6 SCYL1 CPT2 SEC22C NFIX GSDMD TTC3 YPEL5 GNL1 ZNF467 SAFB2 PSMA5

Column: pone.0050888.s008.xlsx-Pattern18-Symbol
Genes (92): GSDMD SNTB2 PSMB9 TRANK1 HLA-DMB IRF1 PSMB8 CXCL10 MN1 GBP5 TGM2 FCGR1A IDO1 HLA-DQA1 IL15 SNX10 IL27 DNPEP RTP4 SERPINI2 CYB561 TAP1 VPS9D1 NLRC5 AKAP7 N4BP2L1 RUFY3 BTN3A2 GRIN3A STAT1 UBE2L6 MYOF GBP4 MAP3K6 GBP1 NFIX RHPN2 FAM111A RCN1 ATF3 CTRL LIMK2 PLAAT4 MUC1 CXCL9 SCML1 C1QB PSME1 STX11 AIM2 PLEKHO1 HTRA1 BTN3A3 SLC25A22 PSME2 GBP2 PSEN2 DHRS9 CD38 C1QC IL12A GADD45B NCF1 MT1A PSMA5 GCH1 MT1G TAPBPL NUB1 VAMP5 MT2A DEXI SLC25A28 IL12RB1 HLA-DMA PFKFB3 PRPS2 HLA-DPA1 PSTPIP2 WARS1 WDR49 POLB TNFRSF14 ASPHD2 BTN3A1 CD2 ATF5 PSMB10 DLL1 ADORA2B EXOG ANKRD13A

Column: pone.0050888.s008.xlsx-Pattern19-Symbol
Genes (95): POLR3A GINS4 VPS13B NDST2 ABHD18 NFATC2IP TIRAP PRRG4 TCEANC2 IL17RA CSAD JMY PRPF8 SPATS2 HLA-DMB PMS2 VIM LRIG2 PPM1K RALGPS2 TRIM52 ACTR8 ZNF121 TRAPPC10 IL10RB MCM4 PTPN6 ERGIC1 CCM2 PLEKHA2 GATC RTN3 UBE2D4 CRYZL1 GATD1 TRIM39 HOOK3 NOD1 TMEM192 ZNF429 ADGRA3 SLC2A6 S100PBP SLC71A2 CPPED1 DHX57 C5orf24 NXPE3 NUP155 GNS RNF125 MTFMT GOLGA8B MAVS FARSB KCNRG SS18 SMN1 ALDH6A1 TFAP2A CYCS ZFP14 DLG4 UBAC2 ARHGAP26 BOK APOBEC3F NR2C1 ZNF101 HERPUD2 TRAPPC6B ODF2 MEAK7 GAPDH AAK1 MXI1 ZNF573 CNOT4 SMIM7 PHF1 MILR1 SPDYE2 REL HELB ERBIN MS4A7 COPZ2 MEF2A ATF6 MTMR12 NMNAT1 LLPH CSF2RA TRMT2B ZNF426

Column: pone.0050888.s008.xlsx-Pattern21-Symbol
Genes (32): BCL3 SLC2A14 FLVCR2 CR1 KAT2A PIM3 GAS6 MUC1 GK RPP40 EXOSC5 CDK4 SLC26A8 LIMK2 ALOX15B ADM PLIN3 SLC2A3 COL9A2 HTRA1 ADARB1 CMTM8 NIBAN1 DSC2 FCGR1A SLC39A8 KCNJ15 MAP3K6 FCGBP TMT1B CHCHD10 PHF21A

Column: pone.0050888.s008.xlsx-Pattern23-Symbol
Genes (38): AAK1 COX20 C21orf91 TMPO AIM2 KIAA1958 CEP85L ACSL4 IL6R CD82 SP100 RRAGD PHF2 RPS8 OSBPL8 ZNF101 VPS54 VIM RAB12 UBTD2 SFMBT2 GRB2 MEF2A PSMC6 BZW1 TRAPPC10 SPATS2 BCAP29 NAIP PCCB TUT7 HNRNPR GPRIN3 PIP5K1B PDE3B TES GATD1 CISD1

Column: pone.0050888.s008.xlsx-Pattern27-Symbol
Genes (12): MXD3 ZNF212 SF3A2 EHD1 ATF6 NUS1 DSE DTNBP1 SRPK1 PRORP MAP3K8 BAZ1A

Column: pone.0050888.s008.xlsx-Pattern28-Symbol
Genes (56): NPEPL1 ATG16L2 DPEP2 MCM3AP FOXC2 NKTR KAT2A VPS9D1 MECP2 ABCA7 MCM7 ARPC4 GALK2 POFUT2 VAMP1 L3MBTL1 STRADA NBEAL2 RAB24 AP4B1 FAM111A RPS8 SLC30A7 ANKRA2 PDE1B YJU2B IRF3 GSE1 UCKL1 ENO3 CTRL TNK2 TAGLN RBBP6 MYH3 ZNF516 ZMIZ2 CLN8 LUC7L BRICD5 SNAPC4 SLC11A2 CCDC17 ITGAX GABBR1 REC8 CHTF18 SPSB3 NSUN5 CLDN15 LPP LPAR2 SAPCD1 PLCB2 PIEZO1 PRORP

Column: pone.0050888.s008.xlsx-Pattern29-Symbol
Genes (93): ALAS1 SQLE CXCL16 CYRIA RASD1 APBB1IP PFKFB3 HDAC7 CD55 AGPAT4 STXBP5 S1PR3 SIGLEC12 RAB20 AVPI1 TAB1 LPAR1 P2RX4 UTP6 ZNG1A SYN1 KCNMB4 ADAP2 EPS8 SMAD3 GPRC5C RRP12 IPCEF1 ASAP1 OLIG1 SLC38A6 CSF2RA FAR2 SLC25A25 PDGFC TMEM144 B3GNT8 FAM107B HDAC4 SERPINB2 SNTB1 CD83 NOCT PGM2 DOCK8 JPT1 IMPA2 CENPW KYNU GRAMD4 RNF149 DHRS9 FAM20C FFAR2 FRAT2 EEPD1 PLA2G15 HVCN1 EMILIN2 CIAO2A ANKRD34B LYPLAL1 CEBPA PDE4B MB21D2 GPX3 TLR2 ATP6V0A1 TRAF3IP2 HECW2 CDC42EP2 ACOX2 MICU1 NEK6 VMO1 ELMO2 SPRED1 CMTM4 TNF ADRB2 ADO TBC1D8 SLITRK4 ANKS1A MSMO1 MCU OXR1 RRAGD PTGFRN COQ2 FPR3 CEBPG MYOF

Column: pone.0050888.s008.xlsx-Pattern30-Symbol
Genes (67): APBB1 FBLN2 MGAT3 WIPF1 TMEM272 CHST2 NRCAM GRK1 ACP6 TLE1 FAAP24 DLG5 GLT1D1 MLC1 GDNF PDE4A TMEM38A CASP8 SYT7 THAP8 ANK1 FBXO25 CD177 MLN PAK6 EPHB2 BCL7A ACBD5 NUMBL CA13 DEDD TMEM165 PRSS2 SPDYE3 NFKBIB ZNF493 ZDHHC23 LCTL DDR1 DHCR24 AQP3 RPGR ZNF485 ZP1 TRPC6 TMCC3 SPRR1A ASAP3 H2AX ZNF366 TNNT3 JMJD6 NMNAT2 DAP3 KCNK13 SLPI SPN TRIM36 CRLF1 CCDC17 ZFP62 VAT1L CAVIN1 TMEM214 YJEFN3 MAB21L2 MUC1

Column: pone.0050888.s008.xlsx-Pattern31-Symbol
Genes (80): LAMA5 FLNB PDXP NRP1 CXXC5 PHACTR1 TSPYL2 TPM2 AGAP3 RASD1 GAS6 MZB1 CCDC50 GNG7 LRRC26 LRP5 TMEM8B PFKFB2 LTB BCL11A ITM2C CFAP119 PTPRM PAPLN COBL PRG2 MYB LCNL1 NTM PLS3 GPM6B RUNX2 DNASE1L3 PTGDS SETBP1 P2RY14 MYL6B SIDT1 CLEC4C SIK1 PTK7 LGMN CKS2 GPR183 IRF8 RIMS3 SH3BP4 TLR10 PLPP1 ST6GALNAC4 TLR9 ATP13A2 RRBP1 ZNF521 SRPX GAMT CHPF TP53I13 POLB RUBCNL KLHL13 LY9 SPIB CDH1 P2RY6 CSNK1E SLC15A4 CLN8 TEX2 VEGFB PCED1B UST SERPINF1 TCL1A CYYR1 NLRP7 HTR3A RAB15 NOPCHAP1 KCNA5

Column: pone.0050888.s008.xlsx-Pattern33-Symbol
Genes (40): SLC25A25 TRIM39 MED22 FAM13A DLG4 PEX16 UBAC2 ATF5 ALDH6A1 PHF2 DNAJC7 MSH3 CNNM3 SLC12A9 VCAN TAF15 SDF2L1 CLTCL1 RAPGEF1 RNF13 NSMF CCDC125 PTPRE ADAM15 MXD4 QSOX1 CARHSP1 RASGRP2 AP1S1 PITPNM1 BCAP29 LSM12 ZBTB20 TCF7L2 SLA ZNF101 HNRNPUL2 SPN ZFP14 TLR2

Column: pone.0050888.s008.xlsx-Pattern34-Symbol
Genes (25): ACP6 KRT24 AKAP4 LYPD4 UBQLN4 TMPRSS12 MUC16 CIMIP2C OR5AR1 BLID MB21D2 OR2L8 KIF27 CCDC27 VEGFB GRIN2C CHAD CYTH3 SGTB GRXCR2 PLEKHA2 DFFA CHPF C11orf65 GINS4

Column: pone.0050888.s008.xlsx-Pattern36-Symbol
Genes (58): ING3 MAFG WDR83 ATF5 LMNB1 SRSF5 FBXW2 CLIC1 ZW10 ZBTB20 CDC50A CNN2 VPS18 SFMBT2 FKBP2 GSS PPTC7 TMED9 HMOX1 DNAJC5 DLG4 KDELR1 ADAM15 ASB8 MECP2 ZSWIM8 PRKAG1 ZNF787 SEC61A1 ZNF212 PNMA5 DNAJC7 RPS6KA4 CD99L2 HEG1 LSM12 LTB PREB RETSAT WHR1 AGO4 RAB13 UBAC2 INPPL1 PYM1 HNRNPUL2 SPDYE2 DDOST ABHD12 SDF2L1 TTLL4 CLPTM1L CCR1 PAQR7 TMEM106A SF3B3 LTBR GLG1

Column: pone.0050888.s008.xlsx-Pattern39-Symbol
Genes (46): FBN2 F12 HLA-DPA1 FUCA1 HLA-DRB1 OLFML2B EPS8 ADAMDEC1 PKD2L1 MTMR11 GPR183 SIDT2 BCL6 S1PR3 CD2 MYB GFRA2 TNFRSF9 HLA-DRA VSIG4 C1QB CLEC10A ALDH2 PNPLA1 LRP3 PECR RAB7B AVPI1 PKIB RGL1 TMEM106A FCGR2B FPR3 ORM1 ENHO LPAR1 HLA-DMA PSRC1 BATF3 C1QC CDA CDC42EP2 TNFSF14 TCEA3 MSRB1 HSPA6

Column: pone.0050888.s008.xlsx-Pattern41-Symbol
Genes (39): RGS6 XPNPEP2 SDK2 RAMP2 GLUD2 LTBP1 SCN3A BOK RRAS2 TNFRSF9 ASB16 FXYD7 MAP2K7 NNMT MIDN LPIN2 LHFPL3 FAM178B PDE8A TRIM45 PRAMEF5 PRR16 FAAP24 SEMA6B KLRG2 MAB21L2 CAND2 CAMK1G TWIST1 IRX6 RAD51 KCNIP3 PSORS1C2 IRF2BP1 MUCL3 MUSK COPZ2 ESPL1 MGP

Column: pone.0050888.s008.xlsx-Pattern42-Symbol
Genes (70): SDSL ASRGL1 IL1B CHST7 HECW2 TNFRSF9 OLAH CCND3 ITSN1 FAR2 ANKS1A ADGRE3 TLR2 EEPD1 ZNF821 PTEN SPATA6 PAG1 PECR NEK6 ABHD5 ARL4A KLF9 FMNL2 ECHDC3 NETO2 SDS ADORA3 ZBTB16 DUSP1 SMAP2 SRC LPXN E2F3 RELB MGAM PIM3 GPER1 VSIG4 ID2 GPRIN3 TSC22D3 ALOX15B PRKCE CNTRL FCGBP TEX2 NFKB2 SLC2A6 THRA CHAF1A XPR1 PCCA RNF144B PPARG CELF2 ACSL1 BCL6 ERGIC1 PEA15 BCL3 ZDHHC1 CD163 AMPD3 FAM43A AMPH IL13RA1 CBLN3 ARHGAP24 FRAT1

Column: pone.0050888.s008.xlsx-Pattern43-Symbol
Genes (33): VSIG4 PRDM1 SMAD6 CLEC10A SASH1 ENG SEMA6B ADORA3 P2RY6 NFXL1 PKIB C1QC FPR3 FUCA1 S100A3 GPR82 GFRA2 ADAMDEC1 EPB41L3 DTNA C1QB PTGDS FIGNL2 ENHO NOTCH1 RGL1 MMP25 PTGFRN MPZL2 YPEL4 TMEM97 PID1 WWC3

Column: pone.0050888.s008.xlsx-Pattern45-Symbol
Genes (47): PANX2 RPS29 ADM LYRM1 NAMPT RGL4 TGFA FCER1A XPO6 PMM1 LRPAP1 SNF8 LDLR ZNF573 CEACAM1 NMRAL1 SLC45A4 PNPLA1 EVL MGAT3 TRIM64 CD2 TICAM1 ALAS2 SLC26A8 PLIN4 PROK2 BAIAP2L2 SLC25A37 FFAR2 SOCS2 ALPL KEL DGAT2 TCL1A MIIP SRPK1 PTGDR2 S100P TSPAN5 MMP25 PI3 MGAM AKAP12 HCAR2 STXBP5 KCNJ15

Column: pone.0050888.s008.xlsx-Pattern48-Symbol
Genes (21): HOXA10 PLXNA1 ZRSR2 DMWD KDM5D EFHC2 H2AC25 TMEM38A LPXN CCDC106 CD2 RAB11FIP5 WNT5B PTK2 FCGBP ARSD FCGR2B FCRLB CLEC4G CCND1 TRPM4

Column: pone.0050888.s008.xlsx-Pattern49-Symbol
Genes (32): WDR49 ITGA5 TPPP3 AHNAK FOXO1 OAF RNGTT ITGB7 F12 AGPAT4 BHLHE40 MYADM FAR2 PTGER2 WDR19 MAP3K6 LDLR LMNA GPR82 MTMR11 CRIP1 SERPINI2 VIM RASL10A PDE4DIP RARA C1QC TSC22D3 PDE7B ZDHHC1 USP4 RGCC

Column: pone.0050888.s008.xlsx-Pattern51-Symbol
Genes (8): CD34 TLCD5 CYP1B1 MYB MYH10 CLIP3 HOXA10 ZNF521

Column: pone.0050888.s008.xlsx-Pattern52-Symbol
Genes (47): FLNB TGM2 GAPT CXXC5 FAM124B NRXN2 CHST15 ZDHHC1 CDH23 PTGES ENHO VAMP5 ADGRE3 CYP1B1 B4GALT5 EHD1 CTSL CDC42EP2 SLC37A2 LTB4R ADORA2A RAD51AP1 ADAMDEC1 TPPP3 AMPD3 JADE1 PLCB2 PALLD APBB1IP CTSD WDR86 NEFH TBC1D8 TIAM2 ARHGAP12 TGFA GPR162 B3GNT8 MAP3K6 ACVRL1 PFKFB3 MAFB VSIG4 GNG2 PKN1 CYP27A1 PKD2L1

Column: pone.0050888.s008.xlsx-Pattern54-Symbol
Genes (16): CEACAM8 CTSG MYH10 AZU1 ELANE RNASE3 CD24 MACROH2A2 BEX1 CD34 DEFA4 DEFA1 SLPI PRG2 CLEC5A PRTN3

Column: pone.0050888.s008.xlsx-Pattern58-Symbol
Genes (21): KLF4 EIF1 BHLHE40 GPR183 PTGER4 ZSWIM4 IL1B DUSP1 TNF ATF3 GADD45B PTPN6 HCAR2 NFKBIZ ADRB2 TRIB1 PDE4B RHOB GPX1 MYADM CD83
